Paper: PMC11762361
Gene lists read by software from the paper's tables and supplementary files (Rummagene). Names were converted to human gene symbols, whatever the organism studied; row order is not kept.

Column: biology-14-00084.nxml-Table_2-Gene_Name
Genes (13): ATP6V0E2, CTSB, CTSS, GPX1, GPX7, GSTM2, ITGB1, NOX4, NOX5, SOD1, SOD3, TIMP3, TUBA1B
